Paper: PMC9563374
Source: Rummagene, which extracts columns of genes from supplementary tables. Genes are given as human symbols even where the study used another organism, and not in the table's order.

Column: Table_1.xlsx-1_CIDP-Chronic_inflammatory_demyelinating_polyradiculoneuropathy_CIDP
Caption: ‘pathophysiological processes’. Third, we further characterized each pathophysiological process at the protein level ( **Supplementary Table S1**)  Click here for additional data file
Genes (68): AIRE, C5, C6, C7, C8A, C8B, C8G, C9, CCL19, CCL2, CCL3, CCL4, CCL5, CCL8, CCR2, CCR5, CD2, CD28, CD58, CD80, CD86, CLDN5, CNTN1, CNTN2, CNTNAP1, CTLA4, CXCL10, CXCL13, CXCL8, FAS, FASLG, FCGR2B, FCGR3A, FCGR3B, GLDN, ICAM1, ICOS, ICOSLG, IFNG, IL10, IL17A, IL1B, IL2, IL2RA, IL2RB, IL2RG, IL4, IL6, ITGAL, ITGB2, MMP2, MMP9, MPZ, NFASC, NFKBIA, NRCAM, PMP2, PMP22, POSTN, PTGS2, SELE, STAT1, STAT3, TBX21, TGFB1, TJP1, TNF, VCAM1

Column: Table_1.xlsx-2_MMN-Multifocal_motor_neuropathy
Caption: ‘pathophysiological processes’. Third, we further characterized each pathophysiological process at the protein level ( **Supplementary Table S1**)  Click here for additional data file
Genes (24): ATP1A1, ATP1B1, C1QA, C1QB, C1QC, C4A, C4B, C5, C6, C7, C8A, C8B, C8G, C9, FCGR3A, FCGR3B, IL1B, MAG, MBP, MPZ, PLP1, PMP22, TNF, VEGFA

Column: Table_1.xlsx-3_GBS-Guillain-Barré_syndrome_GBS
Caption: ‘pathophysiological processes’. Third, we further characterized each pathophysiological process at the protein level ( **Supplementary Table S1**)  Click here for additional data file
Genes (44): C1R, C1S, C2, C4B, C5, C6, C7, C8A, C8B, C8G, C9, CCL2, CCL3, CCR2, CD14, CNTNAP1, GLDN, HAVCR2, ICAM1, IFNB1, IFNG, IL10, IL12A, IL12B, IL17A, IL1B, IL4, IL6, LGALS9, MAG, MBP, MCHR2, MMP9, MPZ, MYD88, NFASC, PLP1, PMP22, SIGLEC7, SPTBN4, TGFB1, TICAM1, TLR4, TNF

Column: Table_1.xlsx-4_GO-Graves_ophthalmopathy_GO
Caption: ‘pathophysiological processes’. Third, we further characterized each pathophysiological process at the protein level ( **Supplementary Table S1**)  Click here for additional data file
Genes (42): CASQ1, CCL2, CCL5, CD40, CD40LG, CXCL10, CXCL11, CXCL9, HAS2, HLA-DRA, HYAL1, HYAL2, HYAL3, ICAM1, IFNG, IGF1, IGF1R, IL10, IL13, IL16, IL17A, IL1A, IL1B, IL2, IL4, IL5, IL6, PDGFA, PDGFB, PDGFRA, PDGFRB, PPARG, PRKACB, PRKACG, PTGDR, SELL, TG, TGFB1, TLR4, TLR9, TNF, TSHR

Column: Table_1.xlsx-5_ITP-Immune_thrombocytopenic_purpura_ITP
Caption: ‘pathophysiological processes’. Third, we further characterized each pathophysiological process at the protein level ( **Supplementary Table S1**)  Click here for additional data file
Genes (50): BAX, BCL2L1, C3, C4A, C4B, C9, CASP8, CD274, CD40LG, CD72, CD80, CX3CR1, FAS, FASLG, FOXP3, GP1BA, GP1BB, GP9, GZMA, GZMB, IDO1, IFNG, IL10, IL17A, IL18, IL18BP, IL18R1, IL1A, IL1B, IL2, IL23A, ITGA2B, ITGB3, LGALS1, MET, MYD88, NOS2, PPARG, PRF1, RORC, SMAD7, STAT3, TGFB1, TGFBR1, THPO, TLR4, TNF, TNFSF13B, VCAM1, VNN1

Column: Table_1.xlsx-6_KD-Kawasaki_Disease_KD
Caption: ‘pathophysiological processes’. Third, we further characterized each pathophysiological process at the protein level ( **Supplementary Table S1**)  Click here for additional data file
Genes (85): APOA1, BLK, BTLA, C3, C5, CASP1, CASP3, CASP7, CCL2, CCL5, CCR1, CCR7, CD14, CD247, CD40, CD40LG, CD79A, CFB, CFH, CSF3, CTLA4, CXCL10, CXCL16, CXCL8, CXCR3, ETS1, FCGR2C, FCN1, FLT1, FN1, FOXP3, GSDMD, HLA-B, HMGB1, HP, ICAM1, IFNG, IL10, IL13, IL17A, IL18, IL1A, IL1B, IL1R1, IL2, IL4, IL4R, IL5, IL6, ITPKC, KDR, KNG1, MASP1, MBL2, MMP1, MMP11, MMP13, MMP2, MMP3, MMP8, MMP9, MS4A2, NFATC1, NFATC2, NLRP3, PDCD1, S100A12, S100A8, S100A9, SELE, SERPINC1, SERPINE1, SLC8A1, STAT6, TGFB1, TIMP1, TIMP2, TLR4, TNF, TNFRSF13C, TNFSF13B, UTS2, VCAM1, VEGFA, VPS11

Column: Table_1.xlsx-7_anti-MAG-Ig_M_anti-myelin-associated_glycoprotein_paraprotein-associated_peripheral_neuropathy_anti-MAG_IgM_MGUS
Caption: ‘pathophysiological processes’. Third, we further characterized each pathophysiological process at the protein level ( **Supplementary Table S1**)  Click here for additional data file
Genes (20): C1QA, C1QB, C1QC, C3, C4BPA, C5, C6, C7, C8A, C8B, C8G, C9, MAG, MBP, MPZ, NCAM1, NCAM2, PLP1, PMP22, PROS1

Column: Table_1.xlsx-8_LEMS-Lambert-Eaton_Myasthenic_Syndrome_LEMS
Caption: ‘pathophysiological processes’. Third, we further characterized each pathophysiological process at the protein level ( **Supplementary Table S1**)  Click here for additional data file
Genes (25): BDNF, BSN, C6, C7, C8A, C8B, C9, CACNA1A, CACNA1B, CACNA2D1, CHRM1, ERC1, ERC2, IL10, LAMB2, NTF4, NTRK2, PCLO, SNAP25, STX1A, STX1B, SYP, SYT1, SYT2, TNF

Column: Table_1.xlsx-9_MG-Myasthenia_Gravis_MG
Caption: ‘pathophysiological processes’. Third, we further characterized each pathophysiological process at the protein level ( **Supplementary Table S1**)  Click here for additional data file
Genes (65): AGRN, AKT1, BCHE, BCL6, C2, C3, C5, C6, C7, C8A, C8B, C9, CAPN1, CASP3, CD55, CD59, CD93, CDK5, CHRNA1, CHRNA10, CHRNA9, CHRNB1, CTLA4, CXCL13, CXCR5, DOK7, EBI3, FOXP3, GSK3B, HLA-DQA1, ICOS, IFNG, IGF1, IKBKB, IL10, IL12A, IL17A, IL1B, IL21, IL6, IL6R, IRS1, ITPR1, ITPR2, ITPR3, LRP4, MAPK11, MAPK12, MAPK13, MAPK14, MTOR, MUSK, PDCD1, PDPK1, PIK3R1, PIK3R2, PIK3R3, PRDM1, PTPN22, RAPSN, TGFB1, TNF, TNFAIP3, TNFRSF11A, TNIP1

Column: Table_1.xlsx-10_SPS-Stiff-Person_Syndrome_SPS
Caption: ‘pathophysiological processes’. Third, we further characterized each pathophysiological process at the protein level ( **Supplementary Table S1**)  Click here for additional data file
Genes (19): AMPH, CXCL12, DPP6, GABARAP, GABRA1, GABRB3, GAD1, GAD2, GLRA1, GPHN, IFI30, IFNG, IL4, IL6, KCND2, NGF, SYP, SYT1, TNFSF13B

Column: Table_1.xlsx-11_DM-Dermatomyositis_DM
Caption: ‘pathophysiological processes’. Third, we further characterized each pathophysiological process at the protein level ( **Supplementary Table S1**)  Click here for additional data file
Genes (60): BECN1, C3, C5, C6, C7, C8A, C8B, C9, CCL11, CCL19, CCL2, CCL20, CCL21, CCL3, CCL4, CXCL10, CXCL8, CXCL9, CXCR3, FGA, HARS1, HARS2, HMGB1, IFNA1, IFNA2, IFNB1, IL10, IL15, IL17A, IL18, IL1A, IL1B, IL2, IL23A, IL6, ISG15, LGALS9, MAP1LC3A, MAP1LC3B, MAP1LC3C, MX1, MX2, NFKB1, NFKB2, S100A8, S100A9, TGFB1, TGFB2, TGFB3, TLR3, TLR7, TNF, TNFRSF13C, TNFRSF1B, TNFSF10, TNFSF13B, VEGFA, VEGFB, VEGFC, VEGFD

Column: Table_1.xlsx-12_BSRC-Birdshot_retinochoroidopathy_BSRC
Caption: ‘pathophysiological processes’. Third, we further characterized each pathophysiological process at the protein level ( **Supplementary Table S1**)  Click here for additional data file
Genes (21): ERAP2, HLA-A, IL12B, IL17A, IL1B, IL2, IL21, IL22, IL23A, IL26, IL2RA, IL2RB, IL6, KIR2DL2, KIR2DS2, KIR2DS3, KIR2DS4, KIR3DL1, SAG, TGFB1, TNF

Column: Table_1.xlsx-13_HSP-Henoch-Schonlein_purpura_HSP
Caption: ‘pathophysiological processes’. Third, we further characterized each pathophysiological process at the protein level ( **Supplementary Table S1**)  Click here for additional data file
Genes (46): BCL6, C3, C4A, C4B, C5, C6, C7, C8A, C8B, C9, CFP, CXCL8, FOXP3, GATA3, ICAM2, ICAM3, IFNG, IL10, IL13, IL17A, IL1B, IL1RN, IL2, IL21, IL4, IL6, MMP1, MMP10, MMP13, MMP16, MMP2, MMP26, MMP8, MMP9, PF4, RNASE3, SELP, TGFB1, TIMP1, TLR2, TLR4, TNF, TNFSF12, TNFSF4, VEGFA, VEGFB

Column: Table_1.xlsx-14_RRMS-Relapsing-Remitting_Multiple_Sclerosis_RRMS
Caption: ‘pathophysiological processes’. Third, we further characterized each pathophysiological process at the protein level ( **Supplementary Table S1**)  Click here for additional data file
Genes (104): ANK3, APP, BCL2, BCL2L1, BTK, C1QA, C1QB, C1QC, C3, C4A, C4B, C5, CACNA1B, CASP10, CASP8, CD24, CD274, CD40, CD80, CD86, CFLAR, CNTNAP1, CNTNAP2, CR2, CSF2, CSF2RA, CXCL1, CXCL10, CXCL12, CXCL13, CXCL8, CXCR2, CXCR3, CYBA, CYBB, DHODH, DUOX2, EBI3, EDA2R, FADD, GZMA, GZMB, HIF1A, HMOX1, HSP90AA1, HSP90AB1, IFNA2, IFNG, IL10, IL12A, IL12B, IL17A, IL21, IL6, IRF7, ITGA4, ITGA8, ITGB1, KCNA1, KCNA2, KCNA3, KCNA4, KCNB1, LTA, MAG, MBL2, MBP, MOG, MPO, NCAM1, NCF1, NEFL, NFE2L2, NFKBIA, NOX1, NOXO1, PLP1, PPIF, PRF1, PTMA, RNF125, SCN2A, SCN8A, SERPING1, SLC8A1, STAT5A, STAT5B, STAT6, TGFB1, TLR7, TNF, TNFAIP1, TNFRSF10A, TNFRSF10B, TNFRSF13B, TNFRSF13C, TNFRSF17, TNFRSF1A, TNFRSF1B, TNFSF10, TNFSF13, TNFSF13B, TRPM4, XDH

Column: Table_1.xlsx-15_ICE-Intractable_childhood_epilepsy_ICE
Caption: ‘pathophysiological processes’. Third, we further characterized each pathophysiological process at the protein level ( **Supplementary Table S1**)  Click here for additional data file
Genes (79): ABCB1, ABCC2, ABCG2, ADK, ADORA1, AKR1C1, ALB, AQP4, ARX, ATP1A3, CCL2, CCL3, CCL4, CDK5, CHD2, CHRNA4, CHRNA7, CHRNB2, CSNK2A1, CSNK2B, CTLA4, CXCR1, DNM1, FOXG1, FOXP3, GABRA1, GABRA2, GABRA5, GABRB2, GAL, GALR1, GALR2, GHRL, GHSR, GLUL, GRIK1, HIF1A, HMGB1, HMOX1, IGF1, IL17A, IL1B, IL1R1, KCNA1, KCNA2, KCNB1, KCND2, KCNJ10, KCNQ2, KCNQ3, KCNV2, MTOR, NOX1, NPY, NPY2R, NTRK2, OPRK1, PDYN, PPARG, REST, RORC, SCN1A, SCN2A, SCN3A, SCN8A, SLC12A1, SLC1A2, SRD5A1, SRD5A2, SST, SSTR2, SSTR4, TAC1, TACR1, TGFB1, TLR4, TNF, TNFRSF18, XDH

Column: Table_1.xlsx-16_PPS-Postpolio_syndrome_PPS
Caption: ‘pathophysiological processes’. Third, we further characterized each pathophysiological process at the protein level ( **Supplementary Table S1**)  Click here for additional data file
Genes (19): CXCL8, IFNG, IGF1, IL10, IL12B, IL17A, IL1A, IL1B, IL2, IL23A, IL2RA, IL2RB, IL4, IL6, PPARGC1A, PTGES, PTGS1, PTGS2, TNF

Column: Table_1.xlsx-17_JIA-Juvenile_idiopathic_arthritis_JIA
Caption: ‘pathophysiological processes’. Third, we further characterized each pathophysiological process at the protein level ( **Supplementary Table S1**)  Click here for additional data file
Genes (62): ACAN, C1QA, C2, C3, C4A, C4B, C5, C6, C7, C8A, C8B, C9, CCL2, CCL21, CCL3, CCL5, CCR5, CCR7, CSF1, CSF3, CXCL10, CXCR3, DEK, ELANE, FBN1, FBN2, FBN3, FOXP3, GZMK, HLA-A, HLA-DRB1, HMOX1, ICAM1, IFNG, IL10, IL10RA, IL12A, IL15, IL18, IL1B, IL1R1, IL1RN, IL2RA, IL6, ITGB2, MIF, MMP1, MMP3, MMP8, MMP9, NFKB1, NOD2, PTPN22, S100A8, S100A9, SELL, STAT4, TLR2, TLR4, TNF, VEGFA, VTCN1

Column: Table_1.xlsx-18_APS-Anti-phospholipid_antibody_syndrome_in_pregnancy_APS
Caption: ‘pathophysiological processes’. Third, we further characterized each pathophysiological process at the protein level ( **Supplementary Table S1**)  Click here for additional data file
Genes (40): ANXA2, ANXA5, APOH, C3, C4A, C5, C5AR1, C5AR2, CCL2, CXCL8, ENG, F11, F3, FLT1, GP1BA, ICAM1, IFNG, IL1B, IL6, ITGA2B, ITGB3, LRP8, MAPK14, NLRP3, PF4, PGF, PROC, PROS1, SELE, SELP, STAT3, TFPI, TLR4, TLR8, TNF, VCAM1, VEGFA, VEGFB, VEGFC, VEGFD

Column: Table_1.xlsx-19_sRA-Severe_rheumatoid_arthritis_RA
Caption: ‘pathophysiological processes’. Third, we further characterized each pathophysiological process at the protein level ( **Supplementary Table S1**)  Click here for additional data file
Genes (128): ADAMTS1, ADAMTS15, ADAMTS16, ADAMTS18, ADAMTS4, ADAMTS5, ADAMTS8, ADAMTS9, AIF1, ANGPT1, ANGPT2, ANGPTL4, BMP2, BMP4, BMP5, BMP6, BMP7, CASP7, CASP8, CCL13, CCL20, CD5L, CDH11, CFLAR, CRP, CSF1, CSF2, CTSK, CTSL, CXCL12, CXCL8, DKK1, FADD, FAS, FASLG, FCGR1A, FCGR2A, FCGR2B, FCGR3A, FCGR3B, FGF2, FOXO1, GRB2, GUSB, GZMB, HEXD, HIF1A, IFNB1, IFNG, IL10, IL12A, IL12B, IL15, IL17A, IL18, IL19, IL2, IL21, IL22, IL25, IL3, IL32, IL33, IL34, IL4, IL6, IL7, ING4, IRF3, IRF7, JAK1, JAK2, JAK3, JUN, LEP, LPA, LTF, LY96, MMP1, MMP12, MMP13, MMP14, MMP2, MMP3, MMP9, MPO, MT-CO2, NFKB1, NFKB2, NLRP3, NOD1, NOD2, OSM, PADI2, PADI4, PDGFA, PDGFB, PDGFRA, PDGFRB, PIMREG, PTEN, PTGER4, PTGES2, PTPN22, RELA, RELB, RORC, RUNX2, SMURF1, SMURF2, SOCS3, SPP1, STAT1, STAT3, STAT4, TLR2, TLR3, TLR4, TLR5, TNFRSF10A, TNFRSF10B, TNFRSF11B, TNFRSF1A, TNFSF11, TRAF1, TYK2, VCAM1, VEGFA

Column: Table_1.xlsx-20_SD-Still_s_disease_SD
Caption: ‘pathophysiological processes’. Third, we further characterized each pathophysiological process at the protein level ( **Supplementary Table S1**)  Click here for additional data file
Genes (51): ATG5, CD163, CX3CL1, CXCL10, CXCL11, CXCL13, CXCL8, CXCL9, FAS, FASLG, HMGB1, ICAM1, IFNA2, IFNG, IFNGR1, IL10, IL12B, IL13, IL18, IL18BP, IL1B, IL1R1, IL21, IL2RA, IL4, IL6, INHBA, IRF5, MIF, MMP3, NCR1, NCR2, NCR3, NFKB1, NLRC4, NLRP3, PPARG, PRF1, RAB27A, RELA, S100A12, S100A8, S100A9, SH2D1A, SOCS3, TLR4, TLR5, TLR7, TLR9, TNF, UNC13D

Column: Table_1.xlsx-21_FS-Felty_s_syndrome_FS
Caption: ‘pathophysiological processes’. Third, we further characterized each pathophysiological process at the protein level ( **Supplementary Table S1**)  Click here for additional data file
Genes (14): CD274, CDCP1, CSF3, CXCL10, CXCL8, EEF1A1, FASLG, FCGR3A, FCGR3B, HGF, IL15RA, IL6, PADI4, STAT3

Column: Table_1.xlsx-22_MAS-Macrophage_activation_syndrome_MAS
Caption: ‘pathophysiological processes’. Third, we further characterized each pathophysiological process at the protein level ( **Supplementary Table S1**)  Click here for additional data file
Genes (25): CASP1, CXCL9, FTH1, FTL, IFNG, IL10, IL12A, IL12B, IL18, IL1B, IL1RN, IL2, IL2RA, IL33, IL6, IRF5, NLRC4, STAT6, STX11, STXBP2, TLR2, TLR9, TNF, TNFRSF1A, UNC13D

Column: Table_1.xlsx-23_PAN-Polyarteritis_nodosa_PAN
Caption: ‘pathophysiological processes’. Third, we further characterized each pathophysiological process at the protein level ( **Supplementary Table S1**)  Click here for additional data file
Genes (27): ADA2, CD28, CTLA4, CXCL8, FN1, FOXP3, ICAM1, IFNG, IL12B, IL1B, IL2, IL21, IL23A, IL2RA, IL4, IL6, ITGA4, PECAM1, SELE, TBX21, TGFB1, TGFB2, TGFB3, TNF, TRA, TRB, VCAM1

Column: Table_1.xlsx-24_CD-Crohn_s_Disease_CD
Caption: ‘pathophysiological processes’. Third, we further characterized each pathophysiological process at the protein level ( **Supplementary Table S1**)  Click here for additional data file
Genes (139): AHR, ATG16L1, BAX, BCL2, BCL2L1, CAMP, CCL5, CCN2, CDH1, CHI3L1, CLDN1, CLDN2, CLDN3, CLDN5, CLDN8, COL1A1, COL1A2, COL3A1, CSF2, CTNNB1, CX3CR1, CXCL8, DEFA5, DEFA6, DEFB1, DEFB103A, DEFB4A, EDN2, EDN3, EGF, F11R, FASLG, FGF2, FN1, FZD1, FZD4, HPSE, ICAM1, ICAM2, ICAM3, IFNG, IGF1, IGF2, IL10, IL12A, IL12B, IL13, IL13RA1, IL17A, IL17F, IL18, IL1B, IL21, IL22, IL23A, IL23R, IL27, IL33, IL4, IL5, IL6, IL7, ITGA4, ITGAL, ITGAX, ITGB1, ITGB2, ITGB7, JAK1, JAK2, KLRK1, LBP, LRP6, MADCAM1, MAPK1, MAPK3, MCL1, MICA, MICB, MMP1, MMP13, MMP2, MMP3, MMP7, MMP9, MSH2, MUC1, MUC2, MUC3A, MUC4, MYLK, NFKB1, NFKB2, NFKBIA, NOD2, OCLN, OPTN, PDGFA, PDGFB, PECAM1, PI3, PPARG, PTGS2, RAET1E, RAET1G, RAET1L, SELE, SELL, SELP, SELPLG, SMAD7, STAT1, STAT3, STAT4, TBX21, TCF4, TCF7, TGFB1, TGFBR2, TIMP1, TJP1, TLR2, TLR4, TNC, TNF, TNFRSF1B, TNFSF10, TNFSF15, TREM1, TSLP, TYK2, ULBP1, ULBP2, ULBP3, VCAM1, WLS, WNT1, WNT3, WNT3A

Column: Table_1.xlsx-25_ALD-Adrenoleukodystrophy_ALD
Caption: ‘pathophysiological processes’. Third, we further characterized each pathophysiological process at the protein level ( **Supplementary Table S1**)  Click here for additional data file
Genes (61): ABCD1, ABCD2, ABCD3, ACO2, CAT, CCL11, CCL16, CCL2, CCL22, CCL4, CCL7, CCR1, CCR4, CCR5, CSF2, CX3CL1, CXCL2, CXCL8, CYBB, CYCS, CYP4F2, CYP4F3, DHODH, DLAT, DLD, DLST, ELOVL1, ETFA, ETFB, ETFDH, GPD2, GPX1, GSR, IFNG, IL12A, IL12B, IL1B, IL1R1, IL2, IL3, IL6, MAOA, MTOR, NDUFB8, NFE2L2, NOS1, NRF1, OGDH, PDHA1, PPARG, PPARGC1A, PPIF, SDF2, SHC1, SIRT1, SOD1, TFAM, TNF, VDAC1, VDAC2, VDAC3

Column: Table_1.xlsx-26_IBM-Inclusion_body_myositis_IBM
Caption: ‘pathophysiological processes’. Third, we further characterized each pathophysiological process at the protein level ( **Supplementary Table S1**)  Click here for additional data file
Genes (68): APOE, APP, BACE1, BACE2, CCL2, CCL5, CDK5, CKB, CKM, COX4I1, COX6A1, COX8A, CSF2, CTSB, CTSD, CX3CR1, CXCL10, CXCL12, CXCL8, CXCL9, CYLD, DES, DYSF, FYCO1, GZMA, GZMB, GZMH, GZMK, GZMM, HLA-E, ICAM1, ICOS, ICOSLG, IFNA2, IFNG, IL10, IL12A, IL12B, IL13, IL15, IL1A, IL1B, IL23A, IL3, IL4, KLRG1, LIF, MIF, MSTN, MTOR, NFKB1, NFKB2, NGF, NUP62, PRF1, PRKN, PRNP, PSEN1, PSEN2, SERPINA3, SNCA, STX1A, TARDBP, TNF, TNFRSF4, TNFRSF9, TNFSF10, TNFSF12

Column: fimmu-13-901872.nxml--Gene_Name
Caption: modified by the effect of IVIg over its targets at the downstream level ( **Table 3**)  Indirect protein targets modulated by IVIg according to the literatureCCL18CCL2CCL20CD40CD80CD86CDKN1BCNOT6CR2CSF2CTLA4FCGR2BFOXP3ICAM1IFNGIFNGR2IL10IL12AIL12BIL13IL17AIL17FIL1BIL1RNIL2IL21IL3IL33IL4IL5IL6ITGALLTAMAPK1MAPK11MAPK12MAPK13MAPK14MAPK3MMP9NFKB1NFKB2NOS2PIK3CAPIK3CBPIK3CDPIK3CGPLCG2PTGS2RORCS100A8S100A9SELESELPSTAT3TGFB1TGFB2TLR7TLR9TNFTNFRSF18ZAP70
Genes (62): CCL18, CCL2, CCL20, CD40, CD80, CD86, CDKN1B, CNOT6, CR2, CSF2, CTLA4, FCGR2B, FOXP3, ICAM1, IFNG, IFNGR2, IL10, IL12A, IL12B, IL13, IL17A, IL17F, IL1B, IL1RN, IL2, IL21, IL3, IL33, IL4, IL5, IL6, ITGAL, LTA, MAPK1, MAPK11, MAPK12, MAPK13, MAPK14, MAPK3, MMP9, NFKB1, NFKB2, NOS2, PIK3CA, PIK3CB, PIK3CD, PIK3CG, PLCG2, PTGS2, RORC, S100A8, S100A9, SELE, SELP, STAT3, TGFB1, TGFB2, TLR7, TLR9, TNF, TNFRSF18, ZAP70
